Gene lists read by software from the paper's tables and supplementary files (Rummagene). Names were converted to human gene symbols, whatever the organism studied; row order is not kept.

Genes (137): ABCA1 ADORA2A ADORA2B AGER AIM2 ARPC1A ARPC1B ARPC2 ARPC3 ARPC4 ARPC5 ATG101 ATG12 ATG13 ATG14 ATG16L1 ATG16L2 ATG3 ATG5 ATG7 AXL BAIAP3 BECN1 CASP3 CCN1 CD14 CD24 CD300A CD300LB CD300LF CD36 CD47 CGAS CX3CL1 CX3CR1 DOCK1 EEA1 ELMO1 ELMO2 ELMO3 ENTPD1 GAS6 GULP1 HAVCR1 HAVCR2 HLA-A HLA-B HLA-C HLA-F HMGB1 ICAM1 ICAM3 IL18 IL18R1 IL1A IL1B IL1R1 IL33 IL36G ITGAV ITGB1 ITGB2 ITGB3 ITGB5 ITGB8 LAMP1 LAMP2 LILRB1 LRP1 MERTK MFGE8 MON1A MON1B NR1H2 NR1H3 NT5E OSBPL1A P2RX1 P2RX3 P2RY1 P2RY2 P2RY6 PANX1 PECAM1 PIK3C3 PIK3R4 PLEKHM1 PPARG PRKCE PROS1 PTPN11 PTPN6 RAB5A RAB5B RAB5C RAB7A RAB7B RILP RPS6KB2 RUBCN S100A4 S100A9 S100B S1PR1 S1PR2 S1PR3 S1PR4 S1PR5 SIGLEC10 SIRPA SPHK1 SPHK2 STAB1 STAB2 STING1 STX7 SYK THBS1 THBS2 THBS3 THBS4 TIMD4 TLR2 TLR4 TLR9 TREM2 TRIO TYRO3 UVRAG VAMP7 WAS WASF1 WASF2 WASF3 WASL WHAMM ZBP1
Column: Table1.xls-Efferocytosis-related_genes-Efferocytosis-related_genes
Caption: Click here for additional data file

Paper: PMC10757721
